Source: Rummagene, which extracts columns of genes from supplementary tables. Genes are given as human symbols even where the study used another organism, and not in the table's order.

Genes (115): EPM2A IQSEC2 HDAC4 GABRB3 KCNH1 SCARB2 BRD2 SLC6A1 DNM1 BRAT1 SZT2 GRIN1 GAL KCNQ3 PIK3AP1 PNKP CTSF KCNA2 NEDD4L PPT1 CACNA2D2 NECAP1 CACNA1H GOSR2 PRICKLE2 RORB WWOX SIK1 DEPDC5 PCDH19 SCN9A BRAF PIGA CLN3 UBE3A TBC1D24 GABRA1 CHRNB2 STX1B NARS2 KCNC1 GABRG2 SNAP25 STXBP1 CHRNA4 CARS2 GRIN2A NRXN1 CLN6 SCN8A RARS2 GRIN2B CACNA1A SLC25A22 SLC9A6 ALDH5A1 PNPO NHLRC1 GNAO1 PLCB1 ATP13A2 HCN1 EFHC1 SLC13A5 ASAH1 MBD5 SCN2A SNX27 KCTD7 EEF1A2 GABRD CTSD SCN1A KCNT1 TPP1 LGI1 SLC2A1 SLC35A2 NIPA2 ATP6V0A2 SCN3A ARX GABRB1 CLN8 SPTAN1 MEF2C SERPINI1 COL6A2 FOLR1 CLN5 KCNQ2 CACNB4 DOCK7 SLC1A2 CDKL5 ALDH7A1 SYNGAP1 PRRT2 CSTB CHD2 PIGV MFSD8 CASR KCNA1 FOXG1 CHRNA2 SCN1B MECP2 KCNB1 ALG13 KCNJ10 ST3GAL3 ARHGEF9 PRICKLE1 HNRNPU
Column: EPI4-10-1065-s002.xlsx-NGS_Panel_version_1-HGNC_Gene_Symbol

Genes (247): SCN1B HCN2 RFT1 PCDH19 DEPDC5 SLC9A6 ASAH1 NEXMIF SETD1B CACNA2D2 MOCS1 CHRNA4 NPRL2 PIGG SERPINI1 CTSD CACNA1G CHRNA2 ADGRV1 DYRK1A RHOBTB2 NECAP1 CPLX1 PLPBP ADSL ATP1A3 ALDH4A1 EFHC1 NR2F1 HLCS SNAP25 WARS2 CLN6 CNTNAP2 SCN1A WWOX UBA5 ST3GAL3 GABRB2 SLC2A1 IQSEC2 SCARB2 PIK3CB PIGC GABRD SETD1A MTOR PCDH12 TARS2 PPT1 MBD5 KCNMA1 PIK3AP1 TRIM8 WDR45B KCNT1 VARS2 ALG11 ALDH5A1 HDAC4 SNX27 GRIN2D KCNA1 RELN MICAL1 HNRNPU MOCS2 SZT2 NEDD4L GABRA1 KCNH1 KCNT2 GAD1 GABRB1 NRXN1 MEF2C FRRS1L PHACTR1 CACNA1A SIK1 SLC35A2 ATP6V0A2 WDR45 NARS2 TCF4 CDKL5 LAMC3 COL6A2 GLRA1 ITPA PIGN CNPY3 SLC1A3 CLN3 NPRL3 SLC6A1 CSTB CAD GLRB CLCN4 KCNQ2 CPA6 KCTD7 CACNA1E UGDH KCNC1 NBEA EEF1A2 GABRG2 PIGO NIPA2 GNAO1 SLC6A8 RORB SYNGAP1 CLN8 PRICKLE2 GABRA2 SLC25A22 PIGV NUS1 SCN3A PARS2 AFG2A GATM GLDC SEMA6B GABRA5 KMT2E YWHAG UGP2 GRIN2B CACNA2D1 SCN2A SLC6A5 GABBR2 PRRT2 ALDH7A1 KCNQ3 ALG13 GRIA3 GCSH FARS2 SLC12A5 ATP6V1B2 DENND5A AARS1 KCNB1 TRAK1 PIGA ARHGEF15 CASK CARS2 GRM7 AP3B2 PPP3CA BRAT1 MFSD8 SCAMP5 GABRB3 HCN1 ATP13A2 PNKP UBE3A GPHN CHRNB2 SCN2B ACTL6B AMT ST3GAL5 PLCB1 PIGU FGF12 NTRK2 CACNB4 QARS1 CSNK2B GAL EPM2A RORA SLC19A3 STAMBP CYFIP2 NHLRC1 CUX2 SLC13A5 FOLR1 ATP6V1A KCNJ10 ARX PIGT SCN8A HCFC1 BTD CLTC STXBP1 TUBB2A GOSR2 LIAS SLC1A2 KCND2 AIMP1 SPTAN1 CTSF PRDM8 CHD2 NGLY1 ATP1A2 SYN1 SYNJ1 SCN9A TBC1D24 STX1B DOCK7 KCNA2 KCNC2 PURA PIGQ PRODH GABBR1 BRD2 CACNA1H SEMA5A PACS2 BRAF MECP2 ARHGEF9 DNM1 GAMT FOXG1 POLG ASNS PNKD CLN5 PIGP TPP1 SLC6A9 BSCL2 PNPO KCNQ5 LGI1 GRIN1 GRIN2A PRICKLE1 RARS2 PTPN23 CRH
Column: EPI4-10-1065-s002.xlsx-NGS_Panel_version_2-HGNC_Gene_Symbol

Genes (78): KCNQ2 ALG13 NRXN1 DNM1 HCN1 KCNA2 KCTD7 NPRL3 SLC6A1 DYRK1A NUS1 CACNA1A GABRA3 PRRT2 SCN1A STXBP1 SCN8A GRIN2B CACNA1B NPRL2 SYNGAP1 NIPA2 UBA5 RORB CHD2 KCNH1 KCNQ3 BRAT1 SYN1 GABRD SLC2A1 PCDH19 GRIN2A MBD5 ASAH1 GABRA1 SYNJ1 DEPDC5 CNTNAP2 HNRNPU MTOR STX1B GNAO1 PNKP ALDH7A1 KCNT1 MECP2 TBC1D24 GABRB1 LGI1 RELN PNPO CDKL5 SCN1B IQSEC2 NEDD4L KCNMA1 RARS2 CSNK2B KCNB1 GABRB2 GRIN1 SETBP1 PIGA ARX WWOX CACNA1E KCNT2 GABRG2 FGF12 BTD GABRB3 SPTAN1 SCN2A KCNC1 NBEA WDR45 KCNC2
Column: EPI4-10-1065-s001.xlsx-Targeted_NGS-Unnamed_5

Paper: PMC12362157
